Paper: PMC9241226
Source: Rummagene, which extracts columns of genes from supplementary tables. Genes are given as human symbols even where the study used another organism, and not in the table's order.

Column: 12885_2022_Article_9810.nxml--Perturbagen
Caption: As is shown in Table **1**  Potential small molecules for treating bladder cancer cells by targeting the PTTG1 transcriptional regulatory networkMAP3K9TGFAMAXReparixinRELBKIAA0494OTUD7AXPO7IL1RAPBRD-A47816767BRD-K51126483BRD-K36772364FormestaneBRD-K68657207TCEAL4
Genes (9): XPO7 RELB TCEAL4 MAX OTUD7A EFCAB14 TGFA IL1RAP MAP3K9
